Paper: PMC11894963
Gene lists read by software from the paper's tables and supplementary files (Rummagene). Names were converted to human gene symbols, whatever the organism studied; row order is not kept.

Column: main.nxml-Table_1-Receptor
Genes (6): CD55 ICAM1 ICAM5 KREMEN1 SCARB2 SELPLG
